Paper: PMC12800430
Gene lists read by software from the paper's tables and supplementary files (Rummagene). Names were converted to human gene symbols, whatever the organism studied; row order is not kept.

Column: mmc1.docx-0-Gene_name
Genes (55): ABCC9 AKAP9 ANK2 CACNA1B CACNA1C CACNA2D1 CACNB2 CALM1 CALM2 CASQ2 CAV3 CTNNA3 DES DPP6 DSC2 DSG2 DSP GJA1 GJA5 GPD1L HCN4 JUP KCNA5 KCND3 KCNE1 KCNE2 KCNE3 KCNE5 KCNH2 KCNJ2 KCNJ5 KCNJ8 KCNQ1 LMNA NKX2-5 NOS1AP NPPA PKP2 PLN PRKAG2 RANGRF RYR2 SCN10A SCN1B SCN2B SCN3B SCN4B SCN5A SLMAP SNTA1 TGFB3 TMEM43 TRDN TRPM4 TRPM7

Column: mmc1.docx-0-HGNC_ID
Genes (54): ABCC9 AKAP9 ANK2 CACNA1B CACNA1C CACNA2D1 CACNB2 CALM1 CALM2 CASQ2 CAV3 CTNNA3 DES DPP6 DSC2 DSG2 DSP GJA1 GJA5 GPD1L HCN4 JUP KCNA5 KCND3 KCNE1 KCNE2 KCNE3 KCNE5 KCNH2 KCNJ2 KCNJ5 KCNJ8 KCNQ1 LMNA NKX2-5 NOS1AP PKP2 PLN PRKAG2 RANGRF RYR2 SCN10A SCN1B SCN2B SCN3B SCN4B SCN5A SLMAP SNTA1 TGFB3 TMEM43 TRDN TRPM4 TRPM7

Column: mmc1.docx-3-Additional_variant_gene; mmc1.docx-3-HGNC_ID
Genes (9): CACNA1C CACNA2D1 DPP6 DSC2 DSG2 DSP PKP2 RYR2 TRPM4
